Gene lists read by software from the paper's tables and supplementary files (Rummagene). Names were converted to human gene symbols, whatever the organism studied; row order is not kept.

Genes (24): CDKN1A ENPP2 GUCY1A1 CIT KIF23 MAD2L1 RRM2B HMGB2 CEP55 AURKA CSF2RB CXCL12 IGDCC4 UNG PCLAF XPC CDCA5 RFC3 CHEK1 RPS19BP1 EXOSC9 VCAM1 FOXM1 MMP2
Column: v1.xml-Table_1-Gene_symbol

Paper: PMC2758917
